Paper: PMC6627760
Source: Rummagene, which extracts columns of genes from supplementary tables. Genes are given as human symbols even where the study used another organism, and not in the table's order.

Column: cancers-11-00793.nxml--Binding_Protein
Caption: disrupting 55 motifs and creating 54 motifs (some mutations affected more than one motif) (**Table 2**)  Effect of somatic mutations on protein binding motifshnRNPA1HuRKSRPLin28MBNL1MCPIP1DGCR8MATR3ZC3H7YBX1TRIM71PTBP1/3DDX17RBFOXSMADCELF1/2ZC3H10Total
Genes (10): DDX17, DGCR8, KHSRP, MATR3, MBNL1, TRIM71, YBX1, ZC3H10, ZC3H12A, ZC3H7A
